Paper: PMC12478855
Gene lists read by software from the paper's tables and supplementary files (Rummagene). Names were converted to human gene symbols, whatever the organism studied; row order is not kept.

Column: jp5c04296.nxml-1-PFCA_molecules; jp5c04296.nxml-5-PFCA_molecules
Genes (5): C5, C2, C4A, C3, C6

Column: jp5c04296.nxml-2-PFCA_molecules; jp5c04296.nxml-3-PFCA_molecules; jp5c04296.nxml-4-PFCA_molecules
Genes (9): SUPT20H, C2, C9, C12orf57, C6, C5, C4A, C3, C7
